Gene lists read by software from the paper's tables and supplementary files (Rummagene). Names were converted to human gene symbols, whatever the organism studied; row order is not kept.

Genes (5): CCL2, CD274, IDO1, IL17A, IL4
Column: 43556_2025_388_MOESM1_ESM.pdf-2-Gene

Paper: PMC12705507
